Gene lists read by software from the paper's tables and supplementary files (Rummagene). Names were converted to human gene symbols, whatever the organism studied; row order is not kept.

Genes (67): SF1 CPXM2 CD164 HMGB3 CMKLR2 TARS1 ZNF83 PPM1M ABTB1 GPX7 DNAAF19 NID1 PRDM7 RNPEPL1 CARMIL1 TMT1A SNX29 RPIA H4C3 ZNF347 IER3 KLRC1 BPIFB3 DYNLT5 LOXL3 WLS DOCK2 ZNF37A DHX38 HBB CARHSP1 BUD23 TIMP3 IRX3 PGAP6 SC5D BTBD6 TRHDE DYNLL1 COL17A1 ABCC4 CTSS TPCN1 GDAP1 BLM STAT1 SIRPB1 MAP2 UBE2C ST3GAL1 GET1 ADAT1 CD36 DCTN5 MAP1B PKP2 APBB1IP NOMO1 RHOF CTSD SAXO6 DYNLT3 FBXO40 HERC6 ROGDI MFN2 CCL21
Column: mmc2.xlsx-Tenzin-Row_names
Caption: Supplemental Table 2

Paper: PMC6058944
